Paper: PMC4475291
Gene lists read by software from the paper's tables and supplementary files (Rummagene). Names were converted to human gene symbols, whatever the organism studied; row order is not kept.

Column: 12863_2015_Article_232.pdf-2-Genes
Genes (18): ABCB1, ADH1A, ADH1B, ADH1C, ADRB2, AHR, CYP2J2, DPYD, F5, HMGCR, MTHFR, NR1I2, P2RY1, P2RY12, PTGS2, SCN5A, TPMT, UGT1A1

Column: 12863_2015_Article_232.pdf-3-CYP3A5
Genes (15): ADRB1, ANKK1, CYP2A6, CYP2C19, CYP2C9, CYP3A4, CYP3A5, DRD2, GSTP1, KCNH2, KCNJ11, SLCO1B1, SULT1A1, VDR, VKORC1

Column: 12863_2015_Article_232.pdf-6-Genes
Genes (19): ABCB1, ADH1A, ADH1B, ADH1C, ADRB2, AHR, CYP2C19, CYP3A5, F5, HMGCR, KCNH2, MTHFR, NR1I2, P2RY1, P2RY12, PTGS2, SCN5A, TPMT, UGT1A1

Column: 12863_2015_Article_232.pdf-7-ADRB1
Genes (11): ADRB1, ANKK1, COMT, CYP2A6, CYP2B6, DRD2, GSTP1, SLC19A1, SLCO1B1, VDR, VKORC1
